Paper: PMC13682147
Gene lists read by software from the paper's tables and supplementary files (Rummagene). Names were converted to human gene symbols, whatever the organism studied; row order is not kept.

Column: 12967_2026_8678_MOESM7_ESM.csv--C1_Epi
Genes (25): PERP HNRNPA1 MYC PHLDA2 SNRPE POLR1D ATP5MK DPEP1 PRDX2 GDF15 PPA1 ATP5MC3 ALDOA RACK1 C1QBP AREG PABPC1 ATP5F1D EIF3E ATP5F1B ATP5MF CXCL1 NPM1 TKT EIF3H

Column: 12967_2026_8678_MOESM7_ESM.csv--C2_Epi
Genes (21): UBE2C HMGN1 SNRPF NHP2 IDH2 RANBP1 HSPD1 CENPF HMGB2 HMGB1 CKS2 LSM5 HSPE1 HMGA1 FBL PLP2 PSMA7 NUCLEOLIN PTGES3 SET MKI67

Column: 12967_2026_8678_MOESM7_ESM.csv--C9_Epi
Genes (23): APRT SELENOH GPX2 SYNGR2 IFITM1 ATP5MG CLTA NME2 CYSTM1 SELENOW ATP5MF SPINT2 CLDN7 EEF2 HIGD2A PPIA MIF RACK1 ATP5MC2 EEF1D COX6A1 SEM1 NOP53

Column: 12967_2026_8678_MOESM7_ESM.csv--C13_Epi
Genes (14): ERO1A SLPI CD55 DUOX2 CEACAM6 PI3 PDZK1IP1 ASS1 CEACAM5 SERPINB1 DUOXA2 C19orf33 S100P LCN2

Column: 12967_2026_8678_MOESM7_ESM.csv--P4HA1_CAFs
Genes (52): CDH11 SPARC EFEMP2 OSTC THBS2 COL11A1 ANTXR1 TIMP1 NNMT VCAN HIGD1B RARRES2 SULF2 FSTL1 MMP14 C12orf57 MXRA8 SSR2 RABAC1 CLEC11A NBL1 FKBP10 PPIB COL10A1 SEPTIN7 EMILIN1 BGN ARID5B COL12A1 ADAM12 SPON2 P4HA1 ARL4C PCOLCE ARF4 P4HA3 ISLR ARLN PPIC FAP GJB2 CCN2 TPPP3 SFRP4 AEBP1 HTRA1 MMP2 MXRA5 SULF1 CTHRC1 CTSK FBN1

Column: 12967_2026_8678_MOESM7_ESM.csv--RGS5_CAFs
Genes (19): EDNRA COXFA4L2 CCDC102B PDGFRB CALD1 IGFBP7 MMP11 COL18A1 FGF7 LHFPL6 RGS5 ESD ASPN PLXDC1 FHL2 EIF4A2 FERMT2 NOTCH3 FBXO32

Column: 12967_2026_8678_MOESM7_ESM.csv--DES_CAFs
Genes (76): LGALS1 VCL RBPMS TGFB1I1 SH3BGRL YBX3 GBP2 RAMP1 TNC ISCU SKP1 KANK2 HSPA1B REXO2 PCLAF SMTN MAB21L2 THBS1 FLNA ITGB1 PPP1R12B PDLIM3 KDELR2 LMOD1 LDHB LTBP1 DES TPM1 YWHAQ MRFAP1 MYLK HSPA1A SOD3 TPM2 PLAAT4 RSL24D1 ID2 MYL6 ACTB RTN4 KCNMB1 PHLDA3 NFIC EIF3L SNX3 LPP ST13 ACTN1 TRMT112 CCNI MORF4L1 CNN1 WDR1 ACTG2 HSP90B1 RGS2 EIF3F ID4 SVIL MYH11 GEM PDLIM4 CAPZB TIMP2 TAGLN SELENOM DDR2 CNBP PDLIM7 NEXN SYPL1 ZBTB20 TCEAL4 PALLD IFITM3 CSRP1

Column: 12967_2026_8678_MOESM7_ESM.csv--MKI67_CAFs
Genes (41): SSR3 SNRPD1 HMGN2 RGCC PTTG1 RNASE1 LOXL2 BANF1 COX8A RHEB NUCKS1 TOP2A ANAPC11 CALU BIRC5 PRDX4 POSTN TK1 FN1 ERH EMP3 THY1 PARK7 PKM PGAM1 RDX RCAN1 COL6A1 SERPINH1 MRPL51 S100A16 NAP1L1 HCFC1R1 RAN SMC4 PDIA6 CKAP4 TUBB TUBA1C MKI67 P4HB

Column: 12967_2026_8678_MOESM7_ESM.csv--RACK1_ECs
Genes (33): YWHAH CLIC4 RACK1 SPTBN1 VWF TPM3 UBE2S CAVIN2 MYH9 TAGLN2 COL15A1 TUBB6 RAB13 STMN1 TCF4 VWA1 SNRPG TYMS PECAM1 CAVIN1 COL4A2 COL4A1 ACKR1 SELENOW SIVA1 CKS1B TRIR MCAM CFL1 UPP1 ITGA6 SNRPB AQP1

Column: 12967_2026_8678_MOESM7_ESM.csv--APLN_ECs
Genes (51): LAMC1 FXYD5 ACVRL1 ADAM15 UBE2C MTDH MSN LMNA NID1 PCDH17 PRSS23 LAMA4 NAA38 ATP6AP1 CALCRL PECAM1 CDH5 NES ITGA5 ATP6AP2 PTMS CALM1 ATP6V0B BCAP31 BASP1 FSCN1 HYAL2 EGFL7 DUT HNRNPA2B1 ADGRL4 CARHSP1 CD93 CCDC85B FAM167B PRCP PFN1 MAP1B PLVAP ATP6V1F PXDN APLN PTMA GUK1 MZT2A HSPG2 CTTN C1orf54 ECE1 BRK1 ENG

Column: 12967_2026_8678_MOESM7_ESM.csv--SPP1_Mac
Genes (99): MOB1A PLA2G7 CTSH MS4A4A FCGR3A SLC16A10 ARL4C RHOA FPR3 GPNMB SH3BGRL3 RNF130 ITGB2 GNAI2 GRN SNX10 LCP1 SPP1 MRC1 SLCO2B1 CYRIB S100A9 PDXK CXCL16 ATOX1 LGMN MGAT1 CSTB MACROH2A1 GRINA APOC1 LIPA LILRB4 VSIG4 ACP5 LITAF LAMP1 ANXA5 CD63 ARPC3 PSAP LSP1 TPP1 ACTR3 CKLF CAPG ASAH1 MMP9 CD81 CD53 GM2A MFSD1 PLXDC2 ENO1 ARHGAP18 ATP5F1E C5AR1 GLUL CD68 CAP1 CCL18 ZFAND5 TLN1 MARCO NCF2 COTL1 TALDO1 LYZ GNS CTSZ HEXB HIF1A S100A11 ABCA1 CD14 CSF1R MAFB PRDX1 HMOX1 CD84 CYBB GSTO1 CEBPB S100A8 CTSL KCTD12 APLP2 FBP1 PTPRC SDCBP PGK1 CXCR4 IL7R RAB31 CD163 CORO1A TREM2 DEK LAPTM5

Column: 12967_2026_8678_MOESM7_ESM.csv--MKI67_Mac
Genes (54): POMP H2AZ1 TGFBI ARPC5 GLIPR1 VAMP8 HLA-DQA2 FGL2 SAMHD1 CTSC HLA-DPA1 NR4A2 ARPC2 HCLS1 TUBA1B TOP2A MKI67 REL HLA-DMA SUB1 C1QB C1QA RNASE6 HLA-DQB1 HLA-DMB ALOX5AP GPR183 AP2S1 PSME2 TYMS RGS10 ARHGDIB DUSP1 CFH IGSF6 AIF1 H2AZ2 DNAJB1 ANP32B UCP2 CLEC2B CD4 HLA-DRB5 PYCARD SPI1 C1QC ACTR2 PPT1 LST1 CYGB MMP12 RGS1 PLEK MS4A6A

Column: 12967_2026_8678_MOESM7_ESM.csv--CCL13_CAFs
Genes (47): SCARA5 CFD SELENOM PHLDA1 CEBPD CCL11 EFEMP1 CCL2 JUNB ABCA8 DPT COL14A1 ZFP36 CCNL1 ZFP36L1 H3-3B CYBRD1 CXCL12 PROCR PTGDS PTN CCL8 ADAMDEC1 EGR1 RND3 TMEM176B IRF1 HAPLN1 CCL13 TMEM176A DCN FOSB ADAM28 PPP1R15A APOE SOCS3 MFAP4 FOS JUN IL6ST NFKBIZ EDIL3 TCF21 JCHAIN STMN2 RBP1 LTBP4

Column: 12967_2026_8678_MOESM7_ESM.csv--OGN_CAFs
Genes (54): PLTP CCDC80 SCPEP1 FBLN2 ADH1B PI16 CD99 LAPTM4A MFGE8 ATRAID SDC2 SRPX PLAC9 C7 ITM2A GPX3 NUPR1 LRP1 FKBP5 PRELP FHL1 NFIA GSN C3 SERPINE2 SFRP2 VKORC1 SERPINF1 APOD FBLN1 SFRP1 C1S S100A13 S100A4 MFAP5 OGN MGST3 PCOLCE2 IGFBP5 MGP LUM CD248 TNXB SLIT3 EID1 GADD45B OLFML3 C1R ANXA1 NENF IGFBP6 C1QTNF3 SERPING1 MYH11

Column: 12967_2026_8678_MOESM7_ESM.csv--BCAM_CAFs
Genes (35): ACTA2 EFHD1 TINAGL1 TSC22D1 SYNPO2 ADIRF CCN1 DSTN RERGL CSRP2 CAVIN3 BCAM SORBS2 COX7A1 CRIM1 RCAN2 PPP1R14A C1QTNF1 SLC7A2 DKK3 SNCG COXFA4 PLN CRYAB TNS1 CPE PDK4 CTNNAL1 FXYD1 PPP1R12A C11orf96 ROCK1 ZFHX3 EPB41L2 NET1

Column: 12967_2026_8678_MOESM7_ESM.csv--NRXN1_CAFs
Genes (52): RAMP3 TMEM258 RHOB CNN3 TUBB2B WSB1 PMEPA1 NRN1 GPR155 L1CAM SEMA3B GFRA3 SCN7A MATN2 ATF3 ANK3 NTM ANXA2 PLP1 VIM PMP22 ALDH1A1 PCSK2 NRXN1 CDH19 MAL SELENOW TUBA1A PEBP1 MPZ CALM2 HSPA8 CLU PRNP LGI4 RAMP2 S100A1 NDRG2 ARHGAP15 GAS7 TSPAN11 RND1 SOD1 AP1S2 S100B CAVIN1 GPM6B PLEKHB1 CD9 COMT MYOT CAVIN3

Column: 12967_2026_8678_MOESM7_ESM.csv--RND1_ECs
Genes (20): EPHX1 HLA-B FABP4 SRP14 TCIM ATP5PF CD59 TRIR FABP5 NPDC1 FLT4 IFITM2 EEF1A1 EIF1 ELOC FKBP1A TM4SF1 DAD1 ICAM1 IL32

Column: 12967_2026_8678_MOESM7_ESM.csv--LYVE1_ECs
Genes (53): CD44 CD74 LIMS1 RAB11A NEDD8 CCL21 HMGN3 HSPB1 AKAP12 ARL4A GABARAPL2 FXYD6 ARL2 GYPC TFPI CAVIN2 CIRBP CYB5R3 KANK3 LY96 ADD3 PROX1 PTPRE LEPROT CD151 NOP53 ATP5PO ATP5MC2 PDPN PPFIBP1 MGST2 CCL3 GMFG TMEM50A CCL3L3 CLDN5 MMRN1 GNAS TIMP3 NRP2 CCL4L2 SNCG TSPAN4 CCL4 SELENOP MYL12A ARL6IP1 LY6E SUMO2 HLA-E GNG11 LYVE1 BEX3

Column: 12967_2026_8678_MOESM7_ESM.csv--ATP5E_Mac
Genes (66): CCL20 H3-3A TMSB4X PLD3 REP15 PLAUR ATP6V0E1 HCST PNRC1 HLA-DQA1 ATP5F1E FTL CXCL3 NAMPT OAZ1 CXCL8 SPDEF FCGR2A SPINK4 KLF6 ATP5MG SOD2 DUSP2 CXCL2 SERPINA1 NINJ1 HLA-DRB1 SLC12A2 TYROBP TNFAIP3 FCER1G BTG1 ATP5MJ CST3 BCL2A1 HLA-DRA CYBA ARPC1B CHMP1B RNASET2 PLIN2 CREG1 HLA-DPB1 MS4A7 FTH1 GPX4 CTSS CREM IL1B ELOB COXFA4L3 BRI3 SPINK1 CTSD CD83 TYMP B2M ATP5ME SRGN SAT1 G0S2 CTSB NFKBIA SERF2 GPX1 NPC2

Column: 12967_2026_8678_MOESM7_ESM.csv--C4_Epi
Genes (21): AKAP9 RASD1 TCEA3 GOLGB1 ERN2 ST6GALNAC1 CLCA1 ITLN1 BSG CA1 XBP1 CA2 NANS AGR2 CA12 KLK1 CD24 FRYL TFF3 GPR15LG HEPACAM2

Column: 12967_2026_8678_MOESM7_ESM.csv--C5_Epi
Genes (68): FAM162A ELOB LLGL2 ATP5ME TP53I3 ATP5PD CD2AP CDH1 GOLM1 ETHE1 DGAT1 CAMK2N1 UQCRC1 MGAT4B LGALS2 KRT19 CHCHD10 MAOA ZBTB7A ATP5F1B MVP TMEM238 CES2 HEXIM1 CDA PLCE1 LGALS3 SLC4A4 FABP1 SELENBP1 NDUFA1 GGT6 CCDC68 ATP5IF1 UQCR10 CDH17 NICOL1 ATP5MJ S100A6 ATP5PF COX5B ID1 ACADS S100A14 KRT8 HSD11B2 ATP5F1D PCK1 SLC26A2 FLNB MAP2K2 UGT2B17 UQCRQ ATP8B1 NT5C COX7B ATP5MC3 CDX1 CKB LGALS4 ATP5MK PIGR DHRS11 SULT1B1 TST AMN NDUFB7 HMGCS2

Column: 12967_2026_8678_MOESM7_ESM.csv--C6_Epi
Genes (155): SLC51B MXD1 UGP2 ITPRID2 TMEM59 GPA33 PDCD4 AOC1 PDE9A KLF4 MARCKS FCGBP SLC9A3 USP53 TMEM45B DSG2 FXYD3 CHMP2A TMBIM6 CLDN3 RFK SAMD9 KRT20 MYH14 ATP1B1 HHLA2 EPS8L3 AKAP19 MEP1A TNFSF10 SECTM1 SRI ISG20 PPP1R14D ST14 COMTD1 C11orf86 PDLIM1 PRR13 GPRC5A RAB11FIP1 EZR MYL12B CDKN2B TMC5 TMEM37 SLC6A8 GIPC1 ISG15 CIB1 RBM47 BLOC1S1 EPS8L2 S100A10 ANKRD12 CDHR2 TMIGD1 TSPAN1 TRPM6 SMIM22 PDCD6IP CGN MGLL TSPAN3 PLAC8 RETSAT DSC2 PRSS8 PRSS3 SELENOP MAPK3 RRBP1 SGK1 EPCAM SMPDL3A LGALS3BP EPS8 SFN CFDP1 GUCA2A CLCA4 MDK ERBIN PRDX6 LMO7 CHP1 EFHD2 CLDN4 SLC17A4 TCF7L2 ATP1B3 RHOC APPL2 SMCHD1 ARL14 CDHR5 JUP TMPRSS2 MUC12 NR2F6 IFI27 PLS1 DST H1-2 COL17A1 HLA-A CTSA TMEM54 PHGR1 JPT1 CLSTN1 ITM2C CYP3A5 FCGRT PKP3 CEACAM1 CLDN23 MUC13 HPGD TSPAN8 MPST LAMB3 TXNIP SDCBP2 TRIM31 LSR SLC26A3 HSD17B2 HNF4A TJP3 ANPEP SLC44A4 SPINT1 SERINC2 ACAA2 SPATS2L MISP CHMP4B LIPH MAL2 VMP1 FBXW5 NHERF1 MXI1 GUCA2B PKIB LIMA1 MS4A12 CLTB GCC2 JUND MIER3 AQP8 CEACAM7 PNPLA2

Column: 12967_2026_8678_MOESM7_ESM.csv--C10_Epi
Genes (37): CDC42EP3 TMSB10 CREB3L1 TM4SF5 CAST BCAS1 TCIM SELENOK SYTL2 RASEF DHRS9 ANKRD36C PTPRF MUC2 MLPH PARM1 VSIG2 SMIM14 SCNN1A TFF1 NEDD4L PTP4A1 PLA2G10 FAM3D CTNND1 ENTPD8 TDP2 AGR3 QSOX1 CDC42EP5 MUC4 SPIB VIPR1 CD177 ZG16 RAB27A TPSG1

Column: 12967_2026_8678_MOESM7_ESM.csv--C11_Epi
Genes (17): HPGDS SLC20A1 PCSK1N TAMALIN SCIN NEURL1 C1orf21 OTOP2 FRMD1 CA7 CA4 HCK HRCT1 GNG13 HIP1R DMBT1 BEST4

Column: 12967_2026_8678_MOESM7_ESM.csv--C12_Epi
Genes (42): CD34 IL13RA1 PTGS1 CDKN1A TLE4 FYB1 CCSER1 SH2D7 IL17RB IRAG2 ALOX5 AVIL COL27A1 MATK PTPN18 BMX SPTLC2 EIF1B ITPR2 PLCG2 MARCKSL1 ATP2A3 ANXA13 KMT2C ARGLU1 HTR3E CLEC14A CD36 MAP7 ANXA4 SOX9 RASSF6 CDC37 LUC7L3 PSTPIP2 PPDPF SH2D6 TRPM5 CD320 KRT18 PBXIP1 AZGP1

Column: 12967_2026_8678_MOESM7_ESM.csv--RGS5_ECs
Genes (79): SEC14L1 HLA-C JAM2 TACC1 SLCO2A1 MIDN EPAS1 TSC22D3 EMCN EMP2 PTP4A3 CRIP2 INSR GJA4 IFI6 CYYR1 GIMAP7 ADAMTS1 ESAM PLPP3 NOTCH3 KLF2 ARHGAP29 STOM DNAJA1 EHD2 APOLD1 TMEM88 IGFBP2 KLF9 S1PR1 CAV2 MEF2C LRRFIP1 MYADM A2M UTRN IFI16 NR4A1 PLPP1 HEG1 TGFBR2 SLC2A3 RGS5 FRZB ICAM2 ADAMTS4 NR2F2 STAT3 SERTAD1 SPRY1 NFIB ID3 HES4 THBD ITGA1 PODXL RGS16 IGFBP4 MYO1B DLC1 CAV1 FLT1 IGFBP3 APP SPARCL1 PTPRB FUS WWTR1 ANGPT2 VAMP5 BCAM SWAP70 NHERF2 ENPP2 BST2 ADGRF5 ITM2B UACA
